Source: Rummagene, which extracts columns of genes from supplementary tables. Genes are given as human symbols even where the study used another organism, and not in the table's order.

Genes (13): ATP5PF BAG6 C6orf47 CLIC1 F10 F2 F3 F5 F7 F8 F9 GPANK1 PRB3
Column: ECE3-13-e9707-s001.doc-9-C_segetum; ECE3-13-e9707-s001.doc-10-C_segetum; ECE3-13-e9707-s001.doc-11-C_segetum
Caption: (37 species) strips with mixtures designed to promote pollination and biocontrol ecosystem services (Table **S1**)  Appendix S1  Click here for additional data file

Genes (12): ATP5PF BAG6 CLIC1 F10 F2 F3 F5 F7 F8 F9 GPANK1 PRB3
Column: ECE3-13-e9707-s001.doc-9-C_jacea; ECE3-13-e9707-s001.doc-10-C_jacea; ECE3-13-e9707-s001.doc-11-C_jacea
Caption: (37 species) strips with mixtures designed to promote pollination and biocontrol ecosystem services (Table **S1**)  Appendix S1  Click here for additional data file

Paper: PMC9811238
